Paper: PMC8273732
Source: Rummagene, which extracts columns of genes from supplementary tables. Genes are given as human symbols even where the study used another organism, and not in the table's order.

Column: Table_1.docx-0-Immune_Profiling_Markers
Caption: as previously described (4) using a 14-color antibody cocktail with the volumes indicated ( **Supplementary Table 1**)  Click here for additional data file
Genes (9): CD14, CD19, CD4, CD8A, CTLA4, HAVCR2, ITGAE, NCAM1, PTPRC
